Paper: PMC9242985
Source: Rummagene, which extracts columns of genes from supplementary tables. Genes are given as human symbols even where the study used another organism, and not in the table's order.

Column: 41698_2022_Article_288.nxml--Unnamed_0
Caption: the exception of a higher frequency of PLEC mutations (19% versus 0%, p = 0.0**3**)  Somatic driver mutation profile according to low and high hormone receptor groupsGeneKRASUSP9XNRASBPTFBRAFDNAH10EIF1AXMACF1SYNE1ARID1ACSMD1FRAS1PLEC
Genes (13): ARID1A BPTF BRAF CSMD1 DNAH10 EIF1AX FRAS1 KRAS MACF1 NRAS PLEC SYNE1 USP9X
